Paper: PMC13088643
Source: Rummagene, which extracts columns of genes from supplementary tables. Genes are given as human symbols even where the study used another organism, and not in the table's order.

Column: 12943_2026_2628_MOESM2_ESM.xlsx-Tabelle1-Gene
Genes (94): ACTA2, ADIPOQ, AGR2, AMBP, APOBEC3G, C19orf33, CCL5, CD19, CD2, CD3D, CD3E, CD68, CD79A, CD79B, CD83, CDH5, CELA3B, CFD, CHGB, CIDEA, CIDEC, CLDN5, COL1A1, COL1A2, COL3A1, COL6A1, CTRB1, CTRB2, CTRC, DCN, DEFB1, DLK1, ENG, FN1, FXYD3, GAD2, GATM, GFAP, GPM6B, IAPP, ID2, IL7R, ITGA8, ITGAM, KLK1, KLRB1, KRT19, KRT8, LAT, LPAR6, LTB, LUM, MARCO, MCAM, MPZ, MS4A1, MT1F, MUC1, MYH11, NGFR, PCK1, PCSK1N, PDGFRB, PECAM1, PLA2G1B, PLIN1, PLN, PLP1, POSTN, PRSS2, PTPRC, REG1A, RERGL, S100A10, S100A16, S100A6, S100B, SCG3, SCG5, SERPINA5, SFRP2, SFRP5, SLC11A1, SLC30A8, SLC4A4, SOX10, SPARC, SYCN, TFF1, TFF2, TSPAN8, TTR, TYROBP, VWF
